Paper: PMC12151834
Source: Rummagene, which extracts columns of genes from supplementary tables. Genes are given as human symbols even where the study used another organism, and not in the table's order.

Column: DataSheet2.xlsx-Supplementary_Table4-Table_3_Signature_genes_top_30_DEGs_of_each_neutrophil_subpopulation; DataSheet2.xlsx-Supplementary_Table5-Unnamed_1
Genes (5): BAG6 C6orf47 CLIC1 GPANK1 PRB3
